Paper: PMC6636147
Source: Rummagene, which extracts columns of genes from supplementary tables. Genes are given as human symbols even where the study used another organism, and not in the table's order.

Column: 40364_2019_Article_166.nxml--Target
Caption: either alone or in combination with ruxolitinib on the basis of translational studies. Table **1**  List of drugs undergoing clinical trials in MPNTGF-β1 and TGF-β3CALRJAKDNMTPD-1PI3Kδ, JAKMDM2CD123DNMT, JAKHDACJAK1Hsp90
Genes (7): CALR DNMT1 HDAC9 HSP90AA1 IL3RA JAK1 MDM2
